Source: Rummagene, which extracts columns of genes from supplementary tables. Genes are given as human symbols even where the study used another organism, and not in the table's order.

Genes (16): AHCTF1, ALDH1L1, ARL6IP1, BHLHA9, CRISP2, GALNT11, OSBPL9, RIBC2, SCAND3, SCG3, SNX2, TACC2, TDRD15, TESC, ULK1, XRCC5
Column: v1.xml-Table_1-Gene

Genes (16): CADPS2, CEP85L, CHKB, COL21A1, FOXO6, GNS, KLF2, NF1, PHF10, RECQL4, SLA2, SNTB2, UCK1, VEGFC, VSIG8, ZSWIM6
Column: v1.xml-Table_2-Gene

Paper: PMC12052457
